Paper: PMC11450866
Gene lists read by software from the paper's tables and supplementary files (Rummagene). Names were converted to human gene symbols, whatever the organism studied; row order is not kept.

Column: fvets-11-1449032.nxml-Table_1-Primer_name
Genes (8): COL6A2 DBH FSD2 HRG KCNJ13 PDE6C TBX15 WNT2B

Column: fvets-11-1449032.nxml-Table_5-Gene
Genes (10): ABCC2 APOB F2 F9 HAAO HABP2 IL6 PCK1 RBP4 TAT

Column: fvets-11-1449032.nxml-Table_5-Gene_1
Genes (10): ABCC2 APOB C3 CD4 F2 F9 FGF8 HAAO HABP2 IL6

Column: fvets-11-1449032.nxml-Table_5-Gene_2
Genes (10): APOB C3 CACNG1 CCK F2 FGF8 IL6 PPP1R3A PTX3 VGLL2

Column: fvets-11-1449032.nxml-Table_5-Gene_3
Genes (10): APOB BMP15 C3 CCK F2 FGF8 FLT3 IL6 LIF PTX3

Column: fvets-11-1449032.nxml-Table_5-Gene_4
Genes (10): ABCC2 APOB F2 F9 HAAO HABP2 IDO2 IL6 PCK1 TAT

Column: Table_3.XLSX-Sheet1-Table_S3_All_differentially_expressed_genes_in_hypothalamus_of_geese
Genes (217): A4GNT ABCC2 ABCG8 ABRA ACKR4 AFP AMBP ANGPTL7 ANKZF1 ANXA8L1 APOB APOBEC4 AQP10 ARID3C ARMC12 ASB12 ASIP BAIAP2L2 BMP15 BTG4 C3 CACNG1 CALHM3 CCDC122 CCDC150 CCDC63 CCDC68 CCDC81 CCK CCR6 CCR7 CD4 CDCP2 CDK15 CEMIP CER1 CETP CHRNA10 CHRNA9 CHST4 CIB3 CIMIP2B CLCN1 CLEC19A CLIC3 CMBL CNMD COL15A1 COL6A2 COL6A6 CPT1B CRLF2 CRYBB2 DBH DIO1 DMRT3 DNTT DYNAP EFCAB3 EIF4E1B ENPEP EPYC ERP27 EVX1 EVX2 F2 F9 FAM163A FAM180A FBN3 FGF8 FLT3 FMR1NB FOXN1 FSD2 FSHB GABRA6 GASK1A GATA4 GATA5 GATA6 GCNT3 GDF9 GHRH GOLT1A GPR82 GPRC5C GRM2 GRXCR1 GSC HAAO HABP2 HAS3 HESX1 HHLA2 HJV HNF1B HOGA1 HOXA7 HOXB2 HOXC5 HRG IDO2 IHH IL12B IL6 KCNE2 KCNJ13 KCNK18 KCNV2 KCTD14 KLHL34 KRCC1 KYNU LACC1 LAMB3 LCTL LEAP2 LIF LIN28A LOXL4 LRRC19 MADCAM1 MC1R MDFI MELK MEST MFRP MPZL2 MSC MUC13 MUSK MYL10 MYOZ3 NR0B2 OC90 ODF1 OMD OPTC OTOL1 OVCH1 PCK1 PCSK9 PDE6C PHOX2B PITX1 PIWIL1 PLA2G4C PLCD4 PLIN1 POU2F3 PPP1R27 PPP1R3A PROM2 PRR35 PRSS55 PTX3 RAG2 RAP2B RBM44 RBP2 RBP4 RFX8 RHO RNF32 S100A16 SAMD3 SCN4A SCTR SGO1 SLC13A1 SLC16A12 SLC22A3 SLC25A40 SLC26A9 SLC2A11 SLC30A8 SLC6A5 SLCO1C1 SPATA16 STAB2 STEAP4 SVOPL TAAR2 TAT TBX1 TBX15 TBX22 TCF24 TCN2 TDRD5 TESMIN THEMIS THPO TMC5 TMEM182 TMEM238 TMEM244 TMPRSS5 TNFRSF13C TNFRSF17 TNFSF4 TNMD TSPAN1 TXLNB VAX1 VGLL2 VIT VSIG4 VTCN1 VWA3B WDR72 WDR88 WNT2B WNT8A XG ZPBP
